Paper: PMC7364817
Source: Rummagene, which extracts columns of genes from supplementary tables. Genes are given as human symbols even where the study used another organism, and not in the table's order.

Column: 40478_2020_Article_982.nxml--Gene_Name
Caption: of our putative SMCR8-interacting proteins are associated with neurodegenerative and neurological genetic disorders (Table **2**)  Proteins of the SMCR8 interactome associated with CNS disease according to the Online Mendelian Inheritance in Man (OMIM) databaseALS13FTDALS1ALSALS11ALS6ALS21FTDALS3ALS10COXPD6SCA2CLN10SMALED1PARK18SCA36PARK7ATLD2SCA47MSCCAHLD9SPG20SCAR16HSAN2AAGS6HVDASCOWCKHLD3HLD17SPG9ASPG9BSLSNEDMHMATAD3ACMT2DDARLIS7MRD56MCPH19HBSLHMN7BPERRYSCMT2OMRD13HLD15BTOPCMT4JMDDFRAXFXTASMRD18MRX3MRXSBLNSPRLTS1HMN2BCMT2FMRX17MRXSTWTSCMT2B1LSFCCMT2UNTDFSMRT5CMTX6MRD36STISSIIAE3AGS5D2L2ADEIEE3HSN1AMRT14MRX12CDCBM1HLDMRX99MRXS99F
Genes (164): SLC3A2 FKBP8 DNAJB11 NUP93 DNAJA2 RARS1 CDSN BAG3 RNF40 PSMB1 YWHAZ PSMD6 PARK7 XPO1 RBBP7 U2AF2 HSPH1 BAG6 CDK5 PSMD2 DNAJC10 AIFM1 DDOST PSME3 NUP133 NUP153 AP3M1 SEC24C DNAJA3 RANBP2 THOC3 PLK1 SLC25A11 TUBB4A PSMC5 USP9X FARSA RRBP1 C9orf72 DYNC1I2 CDKN2A EIF4A1 IRS4 PSMA3 HADHA ATP2A2 FLG2 KHDRBS1 EIF3E XPOT PSMD8 GCN1 SSR4 RANGAP1 UBR5 PFDN2 DNAJA1 NUP98 DARS1 PSMA5 HLA-A BAG5 GTF2I HNRNPH2 DYNC1H1 SSBP1 PSMD11 HLA-B PSMB6 UNC45A EIF2S3 PSMC2 SMC3 CDC7 RFC3 KPNA2 NUP210 TUBB6 TXNDC5 HSPA4 MDN1 SERPINB3 STIP1 WDR41 RAD21 EIF4G1 POLD3 NUP155 KPNB1 WDR5 TFRC RPN1 DSC1 SEC16A RUVBL2 IARS1 ATP1A1 SERPINH1 STUB1 NUP205 DNAJC7 PSMA6 TARS2 MSH6 PSMD14 COPA MKRN2 PSMB2 THOC2 PSMC6 PSMD12 PPP2R1A PSMA1 PSMD13 LUC7L3 SMCR8 COPB1 PSMC1 HSPB1 SUMO3 POLD1 LRPPRC EIF3F MCM2 PSMD1 PPP6C FABP5 CAD RNF2 DNAJB1 MCM5 BAG2 YME1L1 FXR2 KEAP1 NUP160 CHD4 LARS1 SEC61B PSMD7 SMC1A USP7 CDK4 CALML5 HUWE1 PCNA PSMC3 EEF2 TUBB3 TARS1 DNAJB6 USP15 PSMC4 PSMB5 FMR1 PSMA7 DDB1 ANKRD28 PSMD3 EPRS1 MAGED1 RAB1B SLC25A3 MCM7

Column: 40478_2020_Article_982.nxml--GENE_NAME
Genes (63): PDK3 PPP2R1A TECR PARK7 WNK1 HSPB1 LMNA ATP1A1 NOP56 ALDH3A2 SQSTM1 HSD17B4 HUWE1 ATAD3A SPTLC1 THOC2 HPRT1 CLTC DYNC1H1 PUM1 FKBP5 PCNA USP9X ATXN2 TUBB4A STUB1 SAMHD1 FIG4 RARS1 FMR1 ADNP GATAD2B FUS ADAR CDK5 EPRS1 NSUN2 AIMP1 DOCK7 COPB2 EIF4G1 ARHGEF2 RANBP2 TUBB3 HNRNPH2 CAD CTSD AIFM1 DARS1 PSMD12 HCFC1 LRPPRC C9orf72 SLC25A22 TARDBP ALDH18A1 SPART SLC25A1 MATR3 MTHFD1 AIMP2 DCTN1 LAS1L

Column: 40478_2020_Article_982.nxml--SYMBOL
Genes (54): ALDH18A1 ADAR PUM1 PPP2R1A TARDBP QARS1 PARK7 ATAD3A HCFC1 LMNA AIMP1 HNRNPH2 THOC2 RANBP2 SQSTM1 AIMP2 RARS1 SLC25A1 TUBB3 CTSD PDK3 FUS SPART PSMD12 ATP1A1 TECR EIF4G1 AIFM1 HSD17B4 FIG4 PCNA ALDH3A2 LRPPRC HSD17B10 COPB2 ADNP HSPB1 HUWE1 MATR3 CLTC C9orf72 SLC25A22 ARHGEF2 DYNC1H1 STUB1 NOP56 EPRS1 DARS1 MARS1 AR CDK5 NSUN2 USP9X GATAD2B
